Gene lists read by software from the paper's tables and supplementary files (Rummagene). Names were converted to human gene symbols, whatever the organism studied; row order is not kept.

Genes (8): GAPDH, HMGCS1, HMGCS2, SLC16A7, SLC26A9, SLC27A6, SLC9A3, SLC9A4
Column: microorganisms-13-01111.nxml-Table_2-Genes

Paper: PMC12113885
